Gene lists read by software from the paper's tables and supplementary files (Rummagene). Names were converted to human gene symbols, whatever the organism studied; row order is not kept.

Genes (24): ABTB2, BDH1, CSRNP1, CTNNBIP1, DNAJA2, FRMD4A, IER3, INHBA, KIAA1549L, LDB2, LRRC8D, MEFV, MGMT, MIDEAS, PELI1, REXO5, RIPOR3, S100A4, SHANK1, SLC1A5, SOCS3, SULT1C2, ZFHX3, ZNF57
Column: 41467_2021_27234_MOESM22_ESM.xlsx-ST19_EWAS_catalog-Unnamed_2
Caption: receptor 2, type 2 diabetes mellitus, and/or several serum metabolites (Table 2, Supplementary Data **19**)  Supplementary Data 19

Genes (209): ABCC4, ACOT7, ADM5, AHRR, ALAS1, ALPG, AMBRA1, AMOTL1, ANKRD33B, APBB2, APOBR, AQP3, ARG2, ARHGAP23, ARHGEF3, ARID1A, ARID5B, ATF6B, ATF7IP, ATG16L2, BANP, BCAR3, BCL3, BEST3, BICDL1, BMP2, BSN, C1RL, CA6, CALN1, CARD10, CBX6, CCDC179, CCDC88B, CD247, CD68, CDC42BPB, CDKN1B, CDKN2C, CDT1, CEBPB, CENPS, CLEC16A, COL11A2, CORO2A, CREBBP, CSF2, CUTA, CXCL13, DDIT4, DEGS2, DIPK1A, DMTN, DNTT, DRAM1, ECHDC3, EDN2, EHMT2, EML3, EMP2, ERCC1, ETV7, F2RL3, FAM53B, FBXO17, FBXO31, FGF18, FKBP5, FLOT1, FOXP1, FRMD4A, FUZ, GIPC1, GK5, GNL1, H2AC11, H3C11, HECA, HNRNPA1, HSD3B7, ICA1, IER3, IFITM1, ITGB2, KAZALD1, KAZN, KCNQ1, KCNS1, KIAA1549L, KIF7, LAPTM4A, LDHA, LFNG, LIME1, LMBR1L, LRP4, MAP3K12, MAPKAPK3, MCCC1, MCPH1, MED13L, MEIOB, MFN2, MPRIP, MUC6, MYCBP2, MYO10, MYO15A, MYO1E, MZT2B, NADK, NBPF20, NCAPD2, NCAPG, NCLN, NF1, NFE2L3, NPAT, NPM1, NR4A1, PHGDH, PIM1, PLCB1, PLEKHG2, POLK, PPBP, PPP1R13L, PRDM11, PRDM16, PRELP, PRMT1, PRPF6, PRSS23, PSMB8, PTBP1, PTBP3, PTPN7, RAB11FIP1, RARA, RASL12, RBM33, RBMS1, RCBTB2, RFLNA, RPS6KA2, RXRB, SAMD12, SAPCD2, SBK1, SBNO2, SCARB1, SDK1, SECTM1, SELPLG, SEMA7A, SGCE, SHLD1, SIL1, SINHCAF, SLC1A5, SLC24A3, SLC30A3, SLC30A7, SLC35C1, SLC4A1, SLC7A11, SMAP1, SMIM3, SMPD3, SNAP47, SNX20, SOCS3, SPSB1, SQLE, SRF, SRFBP1, STK40, STMN3, STX2, TASP1, TCEA3, TCF7L2, THADA, TINAGL1, TM4SF4, TM4SF5, TMEM138, TMEM184B, TNFRSF4, TNFRSF8, TNIK, TNXB, TOLLIP, TPI1, TRAF2, TTC1, TTLL10, TUBB, TULP1, ULBP3, UNC119B, WDR25, WT1, ZBTB7A, ZC3H12D, ZMYND8, ZNF532, ZNF598, ZNF777
Column: 41467_2021_27234_MOESM10_ESM.xlsx-ST7_UACR_sugg-Unnamed_3
Caption: performed transcription factor binding site, histone mark and pathway enrichment analyses based on the 96**7**  Supplementary Data 7

Genes (58): ABCC3, ABTB2, ADGRB2, ARHGAP9, ATP2B4, BDH1, C2CD3, CCND3, CDC7, CDCP2, CHD2, COMT, CSRNP1, CTNNBIP1, CYP19A1, DIP2C, DLGAP1, DNAJA2, EIF4G1, GDPD3, INHBA, IRF5, JAZF1, KIAA1549L, KIF21B, KSR1, LDB2, LRRC8D, M1AP, MAN1C1, MEFV, MFSD2A, MGMT, MIDEAS, MTCL1, NOD2, PELI1, PFKFB4, PHRF1, PIP5K1C, PTP4A3, REXO5, RIPOR3, RPEL1, S100A4, SHANK1, SLC66A1, STIMATE-MUSTN1, SUCLG2, SULT1C2, TENT5C, TET3, TGFBR3, TST, ZBTB7B, ZFHX3, ZNF57, ZSCAN29
Column: 41467_2021_27234_MOESM11_ESM.xlsx-ST8_kidney_failure-Unnamed_3; 41467_2021_27234_MOESM7_ESM.xlsx-ST4_eGFR_replicated-Unnamed_3
Caption: Supplementary Fig. 4, Supplementary Data 4, see Methods. In the same cohort, eGFR-associated CpGs cg1**8**  Supplementary Data 8

Genes (6): FRMD4A, IER3, IFITM1, PTBP3, SLC1A5, SOCS3
Column: 41467_2021_27234_MOESM8_ESM.xlsx-ST5_UACR_replicated-Unnamed_3
Caption: analysis of UACR, seven CpGs were significantly associated and replicated (Fig. 1B, Supplementary Data **5**)  Supplementary Data 5

Genes (64): ABCC3, ABTB2, ADGRB2, ARHGAP9, ATP2B4, BDH1, C2CD3, CCND3, CDC7, CDCP2, CHD2, COMT, CSRNP1, CTNNBIP1, CYP19A1, DIP2C, DLGAP1, DNAJA2, EIF4G1, FRMD4A, GDPD3, IER3, IFITM1, INHBA, IRF5, JAZF1, KIAA1549L, KIF21B, KSR1, LDB2, LRRC8D, M1AP, MAN1C1, MEFV, MFSD2A, MGMT, MIDEAS, MTCL1, NOD2, PELI1, PFKFB4, PHRF1, PIP5K1C, PTBP3, PTP4A3, REXO5, RIPOR3, RPEL1, S100A4, SHANK1, SLC1A5, SLC66A1, SOCS3, STIMATE-MUSTN1, SUCLG2, SULT1C2, TENT5C, TET3, TGFBR3, TST, ZBTB7B, ZFHX3, ZNF57, ZSCAN29
Column: 41467_2021_27234_MOESM15_ESM.xlsx-ST12_reverse_MR-Unnamed_8; 41467_2021_27234_MOESM13_ESM.xlsx-ST10_kidney_tissue-Unnamed_3
Caption: for all primary and sensitivity MR analyses are shown in Supplementary Data 11 and **12**  Supplementary Data 12

Genes (158): ARID3A, ATF1, ATF2, ATF3, BACH1, BATF, BCL11A, BCL3, BCLAF1, BDP1, BHLHE40, BRCA1, BRF1, BRF2, CBX3, CCNT2, CEBPB, CEBPD, CHD1, CHD2, CREB1, CTBP2, CTCF, CTCFL, E2F1, E2F4, E2F6, EBF1, EGR1, ELF1, ELK1, ELK4, EP300, ESR1, ESRRA, ETS1, EZH2, FOS, FOSL1, FOSL2, FOXA1, FOXA2, FOXM1, FOXP2, GABPA, GATA1, GATA2, GATA3, GTF2B, GTF2F1, GTF3C2, HDAC1, HDAC2, HDAC6, HDAC8, HMGN3, HNF4A, HNF4G, HSF1, IKZF1, IRF1, IRF3, IRF4, JUN, JUNB, JUND, KDM5A, KDM5B, MAFF, MAFK, MAX, MAZ, MBD4, MEF2A, MEF2C, MTA3, MXI1, MYBL2, MYC, NANOG, NELFE, NFATC1, NFE2, NFIC, NFYA, NFYB, NR2C2, NR2F2, NR3C1, NRF1, PAX5, PBX3, PHF8, PML, POLR2A, POLR3A, POLR3G, POU2F2, POU5F1, PPARGC1A, PRDM1, RAD21, RBBP5, RCOR1, RELA, REST, RFX5, RUNX3, RXRA, SAP30, SETDB1, SIN3A, SIRT6, SIX5, SMARCA4, SMARCB1, SMARCC1, SMARCC2, SMC3, SP1, SP2, SP4, SPI1, SREBF1, SRF, STAT1, STAT2, STAT3, STAT5A, SUPT20H, SUZ12, TAF1, TAF7, TAL1, TBL1XR1, TBP, TCF12, TCF3, TCF7L2, TEAD4, TFAP2A, TFAP2C, THAP1, TRIM28, UBTF, USF1, USF2, WRNIP1, YY1, ZBTB33, ZBTB7A, ZEB1, ZKSCAN1, ZNF143, ZNF217, ZNF263, ZNF274, ZZZ3
Column: 41467_2021_27234_MOESM16_ESM.xlsx-ST13_TFBS_eGFR-Supplementary_Table_13_Enrichment_analysis_of_eGFR-associated_CpGs_in_transcription_factor_binding_sites; 41467_2021_27234_MOESM17_ESM.xlsx-ST14_TFBS_UACR-Supplementary_Table_14_Enrichment_analysis_of_UACR-associated_CpGs_in_transcription_factor_binding_sites
Caption: TFs showed significant enrichment for eGFR-associated CpGs (FDR < 0.05; Fig. 4A, Supplementary Data **13**)  Supplementary Data 13

Genes (10): CHD2, GDPD3, IFITM1, JAZF1, LRRC8D, NOD2, PELI1, PTBP3, SLC1A5, TENT5C
Column: 41467_2021_Article_27234.nxml--Nearest_gene
Caption: cg17944885 on chromosome 19 near ZNF788 was associated with the transcript encoded by the **2**  Meta-analysis results of the eGFR and UACR EWAS with functional supportZNF788JAZF1LRRC8DPELI1FAM46CGDPD3ZBTB7BbIRF5bNOD2CHD2RPEL1bSLC1A5PTBP3IFITM1IER3b

Genes (43): ABTB2, ATP2B4, BDH1, C2CD3, CCND3, CDC7, CDCP2, CHD2, COMT, CSRNP1, CTNNBIP1, FRMD4A, IER3, IFITM1, IRF5, JAZF1, KIAA1549L, KSR1, LDB2, LRRC8D, MAN1C1, MEFV, MFSD2A, MGMT, MTCL1, NOD2, PELI1, PHRF1, PIP5K1C, PTBP3, PTP4A3, REXO5, RPEL1, SHANK1, SLC1A5, SLC66A1, STIMATE-MUSTN1, SUCLG2, TENT5C, TGFBR3, TST, ZNF57, ZSCAN29
Column: 41467_2021_27234_MOESM14_ESM.xlsx-ST11_forward_MR-Unnamed_8
Caption: Results for all primary and sensitivity MR analyses are shown in Supplementary Data **11**  Supplementary Data 11

Genes (8): IFITM1, IRF5, MAN1C1, PFKFB4, RPEL1, SLC1A5, SUCLG2, ZSCAN29
Column: 41467_2021_27234_MOESM12_ESM.xlsx-ST9_expression-Unnamed_3
Caption: cis in whole blood as well as in blood monocytes (see Methods, Supplementary Data **9**)  Supplementary Data 9

Genes (14): ATP5MK, CSNK1D, IFITM1, IRF5, MAN1C1, MEFV, PFKFB4, SLC1A5, SUCLG2, TIGD7, TNPO3, ZNF439, ZNF69, ZSCAN29
Column: 41467_2021_27234_MOESM12_ESM.xlsx-ST9_expression-Unnamed_11
Caption: cis in whole blood as well as in blood monocytes (see Methods, Supplementary Data **9**)  Supplementary Data 9

Genes (711): ABCC1, ABCC3, ABHD2, ABHD5, ABTB2, ACACA, ACAD8, ACBD3, ACOX2, ACOX3, ACTMAP, ACTN1, ACVR1B, ADAM33, ADAMTS2, ADAMTS8, ADAP1, ADARB1, ADCK1, ADGRA2, ADGRB2, ADGRG3, ADK, ADO, ADTRP, AGAP1, AGBL4, AGL, AGPAT2, AHRR, AK5, ALOX5AP, AMPD3, AMZ1, ANAPC16, ANGPT1, ANK2, ANKFY1, ANKRD11, ANO10, ANPEP, AOC1, AOC2, AP5B1, APLP2, ARAP1, ARHGAP1, ARHGAP22, ARHGAP26, ARHGAP27, ARHGAP9, ARHGEF10, ARHGEF10L, ARHGEF17, ARHGEF19, ARHGEF3, ARID5B, ARMH1, ARRB1, ARSG, ASAP2, ASH2L, ASPSCR1, ATF4, ATG13, ATL3, ATP1B1, ATP2B4, ATP6V0E1, AUP1, BAHD1, BANP, BCAR3, BCLAF1, BDH1, BEGAIN, BLVRA, BRAT1, BRSK2, C2CD3, C3orf22, C5AR2, CACHD1, CACNA1C, CACNA1D, CAMKK2, CAMP, CAMTA1, CAP2, CAPN5, CARMIL1, CCDC146, CCDC200, CCDC54, CCDC71, CCL14, CCN1, CCND3, CCR7, CD248, CD300LB, CD38, CD59, CD82, CDC42BPB, CDC7, CDCP2, CDH23, CDH24, CDH3, CDH4, CDHR3, CDKAL1, CDYL, CELF2, CHCHD4, CHD2, CHD5, CHLSN, CHMP4B, CHRNA6, CHST3, CLEC18B, CLN8, CLPB, CLRN1, CLSPN, CLU, CMIP, CMTM7, CNIH3, COL23A1, COL6A1, COL6A2, COMMD6, COMT, COPRS, CORO2B, CORO7-PAM16, CPNE3, CREB5, CRELD2, CREM, CRIM1, CRTC2, CSNK1G2, CSRNP1, CSTPP1, CTBP1, CTBP2, CTDP1, CTIF, CTNNA2, CTNNBIP1, CUEDC1, CUX1, CYP19A1, CYP46A1, CYP4F3, CYRIA, CYSLTR2, DAAM2, DAB2IP, DAPK2, DAZAP1, DCAF5, DCK, DCLK3, DDIT4, DEGS2, DENND2D, DHX16, DHX58, DIP2C, DLGAP1, DLGAP2, DLK1, DLL1, DMTN, DNAH17, DNAJA2, DNMT3A, DOCK1, DOCK10, DOCK2, DOT1L, DPYSL5, DRGX, DUSP6, DUSP7, DYRK1A, DYRK2, DYSF, EFNB2, EGFL7, EGR4, EIF3B, EIF4EBP1, EIF4G1, EMX2, EPM2AIP1, EPN2, ERI3, FAT2, FBXO22, FBXO41, FBXW9, FCN1, FCRL6, FDX1, FGD3, FGD4, FGF1, FIBCD1, FIP1L1, FKBP5, FLI1, FLNB, FLT3, FNTA, FOXS1, FRMD1, GABBR1, GALNT13, GALNT15, GASK1B, GCNT2, GDPD3, GET4, GFRA3, GJB6, GLI2, GLS, GLT1D1, GLT8D2, GNG12, GNG7, GOLGA4, GPX1, GRK5, GSE1, GSN, GTPBP1, GZMH, HBEGF, HDAC4, HDGF, HEG1, HERC5, HEXIM1, HLA-B, HM13, HMGCR, HRH1, HS6ST1, HSCB, HSP90AA1, HTRA3, HTT, ICMT, IFFO2, IGF1R, IGFBP6, IGFBP7, IGSF21, IKBKE, IL17RE, IL1R1, IL3, IL4I1, IMMP2L, INHBA, INPP4A, INPP4B, IQCK, IQSEC1, IRAG1, IRF2, IRF2BP2, IRF5, ITGAL, ITGB8, ITPR1, ITPRIP, IWS1, JADE2, JARID2, JAZF1, JDP2, KAT6B, KCNC4, KCNJ15, KCNK12, KCNK16, KCNK9, KCNN2, KDM4B, KDM4C, KIAA1549L, KIF1B, KIF1C, KIF21B, KITLG, KLF11, KLF13, KLF9, KLHDC3, KLHL29, KRT17, KRTAP5-9, KSR1, KXD1, LARP1, LARP4B, LATS2, LCAT, LDB2, LDLRAD2, LEFTY2, LIF, LIMD1, LIME1, LINC02210-CRHR1, LIPA, LLGL2, LMAN1L, LMCD1, LMO7, LNPK, LPIN1, LRP11, LRRC30, LRRC8D, LRRK1, LRRN2, LSM6, LSP1, LST1, LTB4R2, M1AP, MAB21L3, MAFF, MAML3, MAN1C1, MAP4K4, MAPK7, MARVELD1, MBNL2, MBOAT1, MBOAT2, MBP, MCF2L, MCM2, MCM6, MDC1, MDH2, ME3, MED1, MED12L, MED13L, MEFV, MEGF6, MEPCE, MESP2, METRNL, MFHAS1, MFSD2A, MGLL, MGMT, MGP, MGRN1, MIDEAS, MMP28, MN1, MPZL3, MRAS, MSMO1, MTCL1, MTF1, MTHFD1, MUC6, MYB, MYCN, MYDGF, MYO1C, MYO1E, MYO5B, NAA20, NAALADL1, NADK, NAP1L4, NBEAL2, NCDN, NCOR2, NCR1, NCR2, NDRG1, NDRG2, NDUFB10, NDUFS2, NEURL1, NFE2, NFIC, NFKBIE, NLGN2, NOD2, NOG, NOP53, NOTCH1, NOTCH4, NPR1, NR2E3, NRCAM, NRG3, NSMCE1, NSUN5, NT5M, NUP210, OBSCN, OBSL1, OCIAD1, OCLN, OGDH, OPRL1, OR2T2, OSGIN1, OTUD7A, PADI2, PALM, PAPOLA, PARP1, PARP12, PATZ1, PCBP2, PCDHGA1, PCNX3, PDCD6IP, PDE6A, PDIA4, PDLIM7, PDZD2, PEAR1, PELI1, PELI2, PEMT, PF4V1, PFKFB4, PHRF1, PIGG, PIGS, PIK3C2B, PIK3CD, PILRA, PIP4K2B, PIP5K1C, PITPNC1, PLEKHA5, PLEKHA6, PLEKHG6, PLXNB1, PNKD, POM121, POM121L2, POMT2, POU2F1, PPM1F, PPM1H, PPP1R12C, PPP1R9B, PRDM16, PRELID2, PRELID3A, PRKAG2, PRKAR2A, PRKCD, PRKCZ, PRMT3, PROX1, PRR3, PRSS37, PRX, PRXL2A, PSMB7, PSMB8, PTDSS1, PTH1R, PTP4A3, PTPN6, PTPRN2, PXN, QRFPR, QSOX1, R3HDM1, RAB32, RAB36, RAB3GAP1, RAC1, RAI1, RAPGEF1, RASA3, RBFOX3, RBL2, RECQL5, REM1, RER1, RET, REV1, REXO5, RFX7, RFX8, RGL1, RGMA, RGS12, RHBDL3, RHOG, RIMBP2, RIPOR3, RNASEK, RNF14, RNF216, RNPEP, ROR2, RPEL1, RPL12, RPS18, RPS3, RPS6KA2, RPS6KL1, RPTN, RPTOR, RTEL1, RUFY4, RUNX1, RUNX2, RXRA, S100A4, S100A5, S100A9, SALL3, SCARB1, SCGB3A1, SCN10A, SCN5A, SCOC, SCRN1, SDC1, SDF4, SDR16C5, SEC14L1, SEC31B, SECTM1, SEPTIN9, SERINC2, SERP2, SERPINA1, SERPINA4, SERPINE3, SERTAD2, SESN1, SFXN1, SGF29, SH2D2A, SH3BP4, SH3PXD2A, SHANK1, SHLD1, SIPA1, SIPA1L1, SIX3, SKP1, SLAMF9, SLC11A1, SLC1A7, SLC22A4, SLC25A13, SLC43A3, SLC45A4, SLC49A3, SLC5A10, SLC66A1, SLC6A19, SLC75A1, SLC7A11, SLC7A5, SLX4IP, SMG6, SNAI2, SNED1, SORL1, SPARC, SPATS2L, SPEG, SPIDR, SPRYD4, SRPK2, SRRM2, SSC5D, STAB1, STAT5A, STC1, STEAP3, STIMATE-MUSTN1, STIP1, STON2, STX6, STXBP5, SUCLG2, SULT1C2, SULT1C4, SUSD6, SYN2, SYNGAP1, SYNJ2, SZRD1, TAB1, TAB2, TAF1B, TAFA5, TAL1, TANC1, TBC1D15, TBPL1, TCF25, TCF7, TDRD5, TEAD1, TECPR1, TEN1, TENT5C, TERT, TESC, TET3, TEX29, TG, TGFBR3, THOC5, THRA, TIFAB, TIMP2, TMEM123, TMEM53, TNFAIP2, TNFRSF19, TNFSF9, TNRC18, TNXB, TOLLIP, TOP1MT, TOR2A, TPM4, TRAF3IP3, TRAK2, TRERF1, TRIM29, TRIM69, TRPS1, TSPAN11, TSPAN14, TSPAN15, TSPEAR, TST, TTC16, TTC7A, TTLL10, TTLL2, TTYH3, UBA7, UBE2Q1, UBR4, UNC45A, UPF1, USP22, USP4, VAC14, VPS18, VTCN1, VTI1A, VWA3B, WDR73, WNT5B, WRAP73, WSCD1, WT1, WWOX, XRCC5, XYLT1, ZBTB7B, ZDHHC24, ZFHX3, ZFPM1, ZMIZ1, ZMYND8, ZNF223, ZNF267, ZNF282, ZNF319, ZNF423, ZNF44, ZNF526, ZNF562, ZNF57, ZNF595, ZNF609, ZNF621, ZNF662, ZNF692, ZNF77, ZNF827, ZNRF1, ZSCAN29, ZZEF1
Column: 41467_2021_27234_MOESM9_ESM.xlsx-ST6_eGFR_sugg-Unnamed_3
Caption: between eGFR and UACR, indicating trait-specific DNA methylation profiles in blood. Even among the 9**6**  Supplementary Data 6

Paper: PMC8660832
